Paper: PMC11434414
Gene lists read by software from the paper's tables and supplementary files (Rummagene). Names were converted to human gene symbols, whatever the organism studied; row order is not kept.

Column: microorganisms-12-01901.nxml-Table_1-Site
Genes (5): PSMD1, RPS13, RPS19, RPS26, RPS5
